Paper: PMC12752242
Source: Rummagene, which extracts columns of genes from supplementary tables. Genes are given as human symbols even where the study used another organism, and not in the table's order.

Column: 12885_2025_Article_15348.nxml-Table_2-Gene_name
Genes (8): SCN9A MEST LIN28A BST2 MAB21L1 MEF2C ARHGAP28 COL6A3
